Paper: PMC8338555
Gene lists read by software from the paper's tables and supplementary files (Rummagene). Names were converted to human gene symbols, whatever the organism studied; row order is not kept.

Column: 41586_2021_3752_MOESM4_ESM.xlsx-2_1_Core_TRM_gene_set-Supplementary_Data_2_1_Core_TRM_gene_set_from_Clarke_et_al
Caption: the highest expression of a TRM gene set13 (Extended Data Fig. 1f, Supplementary Data **2.1**)  This file contains gene sets used to study transcriptional programs. See Supplementary Information PDF for full file description
Genes (48): CXCR6, PTMS, PDCD1, PCLAF, DAPK2, ARHGAP11A, CTLA4, ADAM19, AFAP1L2, GOLIM4, AHI1, ZNF683, XYLT1, SPRY1, CLNK, KIF5C, KLRC1, CD226, ETV1, TMEM200A, ACSL4, SRGAP3, PDE4A, WHRN, CHN1, RBPJ, MKI67, JAML, TMIGD2, KRT86, PGLYRP2, SARDH, XCL1, GPR25, MYO7A, INPP5F, DOCK5, SLC27A2, IVNS1ABP, PHLDA1, ATL2, HASPIN, UAP1L1, CAPG, ATP8B4, ITGAE, ATP10D, ITGA1

Column: 41586_2021_3752_MOESM4_ESM.xlsx-2_2_Exhausted_T_cell_gene_set-Supplementary_Data_2_2_Exhausted_T_cell_gene_set_from_Zemin_Zhang_et_al
Genes (81): FABP5, STMN1, SNRPB, VCAM1, MYO7A, GPR25, KRT81, DNPH1, TNIP3, SNAP47, ENTPD1, COX5A, PSMD8, HMGN1, CD7, FASLG, UBE2L6, COTL1, ISG15, GALM, LAG3, PRDX5, ACP5, PDIA6, TIGIT, PARK7, CTSD, ITGAE, ATP6V1C2, SYNGR2, HLA-DRB5, TOX, CD38, TNFRSF9, PSMD4, RGS2, SIT1, KRT86, BST2, HAVCR2, APOBEC3C, CXCL13, PSMB3, CD63, ANXA5, CXCR6, RBPJ, IGFLR1, TNFRSF1B, PHLDA1, CKS2, SAMSN1, RAB27A, DDIT4, IFNG, PTTG1, SIRPG, NDFIP2, RANBP1, ITM2A, TNFRSF18, HLA-DRA, CD82, PRDX3, IDH2, CTLA4, PSMC3, CDK2AP2, TPI1, CD27, GZMB, DUSP4, CCL3, DYNLL1, SARDH, IFI35, FKBP1A, RGS1, CCND2, LAYN, PDCD1

Column: 41586_2021_3752_MOESM3_ESM.xlsx-1_1_CD3_UMAP_clusters-Supplementary_Data_1_1_Complete_list_of_differential_genes_in_each_cluster_of_the_global_umap
Caption: defined 15 T cell clusters (Fig. 1b, c, Extended Data Fig. 1b–e, Supplementary Data **1.1**)  This file contains differential gene lists in global CD3+ and refined CD8+ T cell UMAP clusters. See Supplementary Information PDF for full file description
Genes (507): PDE7B, LHFPL6, APOC1, BANK1, VPS37B, GALNT2, TRABD2A, AHNAK, EREG, C1orf162, TSC22D3, S100A6, PHACTR1, PMCH, TRIM8, KLRB1, CLU, HLA-DRB1, CDC14A, DDIT4, EPHA4, ZC2HC1A, RORC, CXCR6, FAM177A1, ATP1B3, HAVCR2, GPCPD1, ADGRG1, ZNF683, KIF14, CD8A, C1QA, MAL, BLK, NR3C1, IL2, LGALS3, CCL4L2, CXCR3, TRAF1, CD7, H2AC16, GZMA, CRYBG1, CRTAM, CREM, TNFAIP8, YBX3, TBX21, CD177, ZEB2, SNX9, G0S2, P2RY8, KIR3DL1, TGFB1, SLAMF7, KDSR, GPR15, ZDBF2, LPAR6, RASGRP2, RGPD2, ADTRP, NABP1, ITGA6, AOAH, GPR65, NR4A3, ITM2C, MATK, ADGRE5, SPRY2, SESN1, CCNH, PCNA, ADRB2, BICDL1, H2AC14, ZC3H12D, STMN1, IRF8, GNA15, ABLIM1, SPI1, RIC3, CTSW, TNFSF8, HOPX, PTGER4, CRIP1, CEMIP2, PRDM1, SH2D1A, HNRNPLL, CD4, SORL1, SRSF7, FN1, PNP, HLA-DRA, CENPF, BCL2L11, MEF2C, TIMP1, HMGB2, PPARG, GZMH, ITM2A, TLE1, AKAP5, TNFRSF18, ITGAE, SH3TC1, CTLA4, ENC1, GEM, CADM1, TC2N, PRNP, CRADD, PFKFB3, KLRF1, PRF1, METRNL, PRMT9, MSC, DPP4, PABPC1, CDKN2C, LTB, TUBB, CD74, ZBTB16, RUNX2, AHI1, TCF4, CLEC2B, TIAM1, FCMR, CCL5, CA2, ARHGAP24, HLA-DPA1, KLRC3, IFNG, CD27, STING1, GZMB, KIR2DL1, RNF130, SLC4A10, IL1R1, TNIK, ARID5A, SYTL2, APOE, CARD16, TOX, DDAH2, SLA2, C1orf21, CD19, PTGDR, SMC4, TXNIP, RBKS, TNIP3, TRAT1, BACH2, LRRC32, PGM2L1, PTTG1, ITGB1, PKMYT1, HLA-DQA1, KIR2DL3, HOXB2, CD83, AQP3, SATB1, ITGA1, IFNGR1, KIR2DL4, ARMH1, SRRT, TAGAP, SPARC, TYROBP, S100A11, CPM, LDHA, LY86, TOP2A, CAPG, CCDC141, FOXP3, CD40LG, TNFSF13B, IL10, ARRDC2, TBC1D4, MS4A1, RNF19A, ALG13, MKI67, PGAP1, GFPT2, IL1B, H1-3, CD68, KRT86, CMSS1, FAAH2, PDCD1, MAST4, ERN1, ADAM28, TTN, RUBCNL, H2AC17, RNASE1, PLEK, SCML1, CITED2, CST7, GPR183, TESPA1, IKZF2, YPEL5, NKG7, ZNF831, RORA, PRRG4, WDR74, UGP2, DTHD1, THADA, IGFBP7, BEX3, MT1F, PYHIN1, GADD45G, HPGD, CD28, HLA-DPB1, POU2F2, RCSD1, CD200, AIF1, PECAM1, ZBTB10, GATA3, MS4A7, CD200R1, DSE, TSPYL2, GCNT1, RDH10, PASK, TXK, SETD7, PABIR3, IL2RA, FBLN7, DUSP4, FASLG, EDARADD, HLA-DRB5, SPON2, FXYD7, H2AZ1, CD70, CXCL13, SLC7A5, ASPM, C1QC, IL17A, LEF1, MCOLN2, ARID5B, BATF, PCSK1N, FAS, FAM184A, ICA1, JCHAIN, TUBA1B, TNFRSF4, CDC20, GLIPR1, NCOR2, MT1E, SLC2A3, VCAM1, TLE4, PTGER2, TCF7, CYSLTR1, RBPJ, IL22, SOX4, TAF4B, ADAM19, IL1R2, THBS1, SERPINA1, H3C2, KCNA3, MID1IP1, TTC39C, IPCEF1, XCL2, APOBEC3G, FCER1G, SRGN, CCNA2, RRM2, TYMS, WHRN, ANKRD12, GABARAPL1, CCR8, KLF3, NELL2, ENTPD1, H2AC12, CH25H, FCRL6, ACTB, TNFSF9, LGMN, EOMES, TIGIT, CORO1B, XCL1, PDE4D, GNG8, TSHZ2, ZNF331, H2AC11, LTK, TUBB4A, FRMD4B, RUNX3, C5AR1, EMP3, H3C7, RIPOR2, LYST, KIF20B, SC5D, SAMHD1, IFITM2, DUSP10, SPIB, UBE2C, GNG4, LAG3, MAF, PRSS23, ICAM2, FXYD2, LITAF, CCL3, CHN1, ATP1B1, H1-5, ZBED2, GZMK, CCNG2, SAMSN1, FABP5, GPR25, KRT81, TREM1, AP3M2, TMIGD2, MAP3K4, H1-2, MYBL1, IGFBP4, FAM174B, IL4I1, SVIL, LILRB1, ALOX5AP, GYG1, RGS1, GIMAP7, BEX2, KLRC1, CD8B, LYZ, RILPL2, F5, IL21, ANKRD28, FLNA, RTKN2, H1-4, INPP4B, MT1X, H2AC13, ATAD5, KLRG1, DKK3, S1PR5, SAMD3, NMB, PIM2, CYBB, SOCS1, SESN3, RGCC, CD69, GLUL, ARRDC3, FOXP1, CCR4, LAYN, GNLY, S100A4, AUTS2, PKIA, SLF1, IL6ST, PTPN13, IL23R, KYNU, PLEC, NCR3, CLDND1, YWHAH, CST3, FTL, RALGPS2, CENPE, BCL2A1, IL6R, KLRC2, MAGEH1, SLAMF1, S1PR1, NR1D1, CD79A, SPRY1, LYAR, LGALS1, KLRD1, SLA, VCAN, NUSAP1, CXCR5, PLAC8, RASGEF1B, ITK, SCML4, YPEL2, KIAA0319L, TXN, MFHAS1, GBP5, GLRX, NINJ1, SELL, LDLRAD4, IL18RAP, PLIN2, NFKB1, SERINC5, LAIR2, MARCKSL1, ICOS, CCL4, CD300A, KIR3DL2, PKM, PIK3R1, IL7R, ZCCHC12, C1QB, HOOK2, CCL3L1, TP53INP1, CD5, ATP2B1, MAML2, ARL4A, HLA-DQB1, TNFRSF9, MCAM, ABCB1, CCR6, CD160, BASP1, MGAT4A, PDCL3, CTSL, CCR7, FCGR3A, FKBP5, GIMAP4, CD52, CTSC, FURIN

Column: 41586_2021_3752_MOESM3_ESM.xlsx-1_2_CD8_UMAP_clusters-Supplementary_Data_1_2_Complete_list_of_differential_genes_in_each_cluster_of_the_CD8_T_cell_umap
Genes (454): TBX21, FXYD7, TAGAP, FOXN2, RASA3, NCOR2, CD28, ARL4A, H2AZ1, CLEC2B, IL10, ENC1, PBX4, CENPE, TNFSF14, ZBTB10, GPCPD1, SMIM3, P2RY10, HLA-DRB1, CCL3L1, CD300A, H2BC14, ATP8B4, ASPM, PRF1, S100A4, VCAM1, JMJD1C, KNL1, TP53INP1, PECAM1, H4C8, SH3TC1, PRNP, PGAP1, PTGER2, RILPL2, CPM, H3C7, ADRB2, ITGB1, XCL1, NUSAP1, PPP1R2, CD40LG, PASK, TXK, CHN1, SLC2A3, ANKRD12, PLEK, PCSK1N, ACTB, IL4I1, FAM177A1, SRGN, KCNK5, RBKS, GZMH, CYTH3, CD200, H3C2, ZC3H12D, KLRC3, PCNA, CCL3, BATF, AQP3, SH2D1A, EOMES, ZBTB16, BIK, TBC1D4, LAG3, IPCEF1, ODF2L, RGS1, ALG13, JAML, ACTRT3, RGCC, CARD16, CREM, SDCBP, GYG1, TNFRSF18, GBP5, NMB, BACH2, KIR3DL1, RASGEF1B, MIS18BP1, NFKBIE, CST7, TRAF1, BLK, APOBEC3G, MT1X, SLFN5, CCL4L2, YPEL5, LGMN, CD74, IL1R2, SAMD3, LAYN, KRT86, DKK3, LGALS3, NSG1, CD200R1, LEF1, CLDND1, CD2, ITGAE, SOX4, SACK1D, NINJ1, STMN1, CMSS1, FAM3C, ZEB2, UPP1, KIR2DL4, CENPF, FCGR3A, PRSS23, NR4A3, CD4, TNS3, FOXP1, CXCR3, TSHZ2, LMO7, HAVCR2, SLAMF7, PLEKHF1, TNFSF4, IL6ST, PABPC1, H1-2, ACTN1, LMNB1, RTKN2, CCR8, CGAS, TLE4, SPON2, KLRF1, BCL2L11, RASL11A, CD52, SNX9, PRRG4, ITM2A, S100A6, KLRC1, ITGA1, HLA-DQB1, ZNF367, CYSLTR1, FASLG, POLR1E, MAST4, CCR7, FAM107B, MT1F, KLF3, ZNF831, TYROBP, SPRY2, APBA2, C4orf46, CD27, MARCKSL1, TLE1, AUTS2, KLRD1, GNA15, ADTRP, ATP1B3, ADGRE5, PLAC8, GFPT2, SLF1, LITAF, DUSP4, BIRC5, TRMO, FABP5, ADGRG1, AHNAK, PYHIN1, XCL2, PIK3AP1, RORA, SELL, CITED2, H2AC16, RRM2, PNP, HNRNPLL, CA2, CD70, IGFBP4, FTL, ABLIM1, GLRX, BRCA2, IRF4, HLA-DRB5, LDHA, MXD3, YES1, CTLA4, RAB9A, GATA3, GNLY, TRABD2A, GCHFR, IL18RAP, BCL2A1, GEM, AHI1, SRSF7, TAF4B, IL27RA, SMC4, H2BC9, MAL, MAF, CCNA2, S1PR5, JMY, TOX, PTTG1, TC2N, SYNE1, TCF7, GTF3C1, HLA-DQA1, YBX3, SESN1, GBP3, ARMH1, CH25H, GLIPR1, RHOH, ANKRD28, ZNF331, ATM, LAIR2, AKAP5, GZMA, KIR2DL3, ACP5, TROAP, RNF19A, ICAM2, UBE2C, FEZ1, KLRG1, SCML1, TNFSF9, CCL4, HLA-DPA1, ARRDC3, HLA-DRA, DDIT4, FCRL6, TXNIP, PRDM1, TYMS, TGFB1, ICA1, GADD45G, TSC22D1, NABP1, S100A11, TMIGD2, COTL1, PMCH, TIGIT, HMGB2, SATB1, EMP3, SYTL2, FCMR, H2AC13, MT1G, TNFRSF9, ICOS, H1-3, IFNGR1, PCLAF, H1-4, GPR25, CD8B, H3C10, CRYBG1, LGALS1, NAB1, AP3M2, KIF14, TUBA1B, LST1, RELB, S1PR1, IL2, SPRY1, C1orf21, NELL2, CCL5, MT1E, LTB, RUNX2, FAS, LYST, GLUL, NCF1, IGFBP3, SLAMF1, TNFSF8, GPR65, NBL1, CCR6, ITK, NAF1, GPR183, GZMB, MS4A6A, IFITM2, CDKN2C, ITM2C, CXCR6, FAAH2, PDCD1, GZMK, TOP2A, PGK1, TTN, SAMHD1, SLC4A10, GIMAP7, ZNF683, BEX2, CTSC, FOXP3, H1-10, TNFAIP8, ALOX5AP, IL7R, HPGD, CDCA2, MBNL2, NFKB1, LYAR, IL2RA, MPZL3, TIFA, MYBL1, YWHAH, IVNS1ABP, TSC22D3, BPGM, RIPOR2, CXCL13, SOCS1, HMOX1, IFNG, SC5D, CTNNAL1, MKI67, P2RY8, MYO1E, SAMSN1, FAM174B, RORC, CD69, CD5, CRTAM, HLA-DPB1, PTGER4, LRRN3, FLNA, NKG7, CD7, CDC42EP3, GALNT2, SERINC5, CXCR5, ABCA1, MAGEH1, PDE4A, ELL2, PLIN2, DYNLL1, H2AC14, NOSIP, KLRC2, H1-5, GPR171, SORL1, TRAT1, GALM, EDARADD, KIF20B, TSPAN13, LDLRAD4, TIAM1, SAP18, KLRB1, ITGA6, AHR, SLC7A5, ENTPD1, GLA, CDKN2A, HOPX, NCR3, TUBB, PIM2, H3-3B, SLC1A4, RESF1, TNFRSF4, NR3C1, ERN1, RBPJ, KIR3DL2, TXN, VSIR, DDAH2, IL18R1, TSPYL2, COL6A2, IKZF2, CCR4, ARID5B, NKRF, SESN3, PIK3R1, ITGA5, DSE, RCSD1, VPS37B, ULBP2, TESPA1, THEMIS, CARS1, SLA2, CRIP1, PTPN13

Column: 41586_2021_3752_MOESM3_ESM.xlsx-1_3_Antigen-specific_T_cells-Unnamed_6
Genes (821): SUPT4H1, TC2N, LGALS3, GFI1, TGFBR3, CD8B, HNRNPUL1, PRDX3, DRC9, COMMD7, WIPI2, SORBS3, GPR34, SRI, CAST, CHCHD5, MALT1, DSE, ILF2, CD9, RASGEF1B, KLRG1, GLIPR2, HNRNPA0, CASP1, LGR6, MBNL2, LSM2, BTG1, PDGFD, YTHDC1, TOX2, BORCS6, EVI2B, UTS2, AKAP5, HDGFL3, F2R, DDX49, LRIF1, PDXDC1, MAN1A1, C9orf78, PYHIN1, MAT2A, FKBP1A, TNFAIP8, TSPYL2, VDR, SCUBE1, PRKACB, GNLY, SESN1, EDARADD, NCF4, GRAP2, ANKRD13C, C1orf21, ETV1, CST7, FAM32A, CA5B, NAA38, TERF2IP, ATP6V0C, CCNT1, SLC16A3, SRGN, AHI1, ODC1, SPINT2, CSK, ATG2A, FBXO34, FOXP1, FAM13A, ATP5ME, KCNN4, PSPC1, BLOC1S1, CALM3, ZNF331, IFITM10, RARA, PRXL2C, SMIM3, ARL6IP1, CLIC5, TNFSF14, LDLRAD4, SYT11, PECAM1, UCP2, TMEM39A, ARL4C, ARL4A, POLE3, CYTH1, CD44, APOBEC3C, TECR, C15orf61, TMEM156, PDE7A, GBP3, CDCA7, AKIRIN1, GLIPR1, MTFP1, PRRG4, SEMA4D, CTSC, RGL4, ARPC5, SIVA1, SLC1A4, CHMP5, AKNA, ASB2, SLC25A4, PPP1CA, NUCLEOLIN, PDIA6, CCL3, CISD3, FLT3LG, PPID, RASAL3, SYTL2, EML4, TIAM1, EMC3, GATA3, RIGI, IGFBP3, PRNP, KCNK5, CXCL13, RBL2, BANP, LPIN1, ITGA6, PLAAT4, SRSF2, H2AC25, LAT, HIBCH, SRRT, PCBP2, GPR25, DHX36, GPR18, TBC1D4, PARP8, BIK, PSMB9, ARL4D, CCND3, PHYKPL, NOP56, PTGER4, CXCR6, HMGB2, CYTH3, SYTL3, SH2D1A, XCL1, PXN, SIRT2, NCBP2AS2, RUNX3, MKI67, BUD23, ZNRF1, RGS3, SLFN11, CENPF, APOBEC3H, PYCARD, SH3BP1, METRNL, IFITM3, SYPL1, ADAM19, RAC1, CMC1, SLC39A8, MAGOH, EMB, USP36, ACTR3, BLVRB, HEXIM1, IKZF3, TBXAS1, RGCC, FURIN, CD70, THEMIS, KLF3, G0S2, GZMH, DYNLL1, TRAF1, RANBP2, TSPAN14, GGA2, GADD45G, ZC3H13, KCTD20, SIRAL2, NOP53, OAZ1, CCL3L1, SMC4, PPM1K, S100A11, P2RY10, TANK, GLO1, CD83, NAB1, TBCB, SH3BGRL3, PPP1R18, PKM, RASGRP2, LEPROTL1, PITPNC1, PLCXD2, LBH, HLA-DQB1, JOSD1, BACH2, GEM, GZMM, CLSTN3, TENT4B, GCLM, DDX3Y, STARD7, TNIP3, FAM177A1, WHRN, POLR3E, ITM2A, INPP1, TRAPPC1, COTL1, CALM2, CDK6, ZC3H18, GPR183, PLXND1, ISCA1, KCNA3, RBCK1, TMEM123, FBL, KLRB1, CCND2, GOLIM4, ITGB7, PBX4, MATK, CORO1B, BST2, AOAH, DRC8, H1-3, ATP5MF, TOM1, PPP1R16B, MYL12A, TENT5C, PDRG1, IFI27L2, C12orf57, RNF130, SF3A1, ARHGEF3, HPRT1, AHNAK, H2AC6, ETV3, ST8SIA4, IL26, TSN, ABLIM1, RAB27A, LGALS1, IL21, SEL1L3, NUDT11, GRAMD1C, CDK17, EIF2AK3, ADGRG1, HAPLN3, AMPD2, OASL, ZBTB10, TIMP1, POLR1C, MARCKSL1, STAT1, RUNX2, LYST, RNF168, ITGB2, YBX3, SOX4, TUT4, GZMB, SLBP, CHPT1, ATP2B1, AUTS2, ABCA2, CNN2, ZSCAN18, RELA, PITHD1, ARID5A, MYO7A, DRAP1, NHERF1, RALGAPA1, CGAS, RCE1, GFPT2, ZNF831, TSC22D3, SLC5A3, VOPP1, PRR5L, THEM4, NDUFA3, MIS18BP1, STAT4, EZH2, MAPK1, HLA-DRA, TXLNG, ATG16L1, PLCG2, ZMIZ1, IDS, TMEM14C, IQCN, TTC39C, PLP2, PDE4A, WARS1, NDFIP1, CCL4, APBA2, ABCD2, GMNN, CNOT2, AAMP, ICAM2, IFI35, POLR2G, NSMCE3, SKA2, SP110, RBMS1, MPZL3, COPZ1, DDX24, PRELID1, DUSP4, HMGN2, IFITM2, LY9, IFI16, VCAM1, SASH3, AIF1, BCAS4, LIMA1, CYSTM1, PSMA7, IVNS1ABP, PFN1, SURF2, ITM2C, NKG7, SKI, ZBTB38, MITD1, LDLRAP1, TTC3, TMEM167A, EOMES, PARD6A, GPR15, MYO1F, SAMD9L, ZC3H12D, ANK3, NUSAP1, POLR2A, EPSTI1, ZNF683, ATP1B3, RIN3, CTLA4, CD28, IFNGR1, TNS3, OSBPL8, AKAP13, ISG20, CTU2, IL7R, ACP5, RBM14, NASP, SGMS1, RAB3GAP1, FDFT1, RCAN3, DYNLT3, HLA-DPB1, STX5, IMP3, AQP3, PPP2R5C, GPRIN3, SLC27A2, YWHAH, ZBTB16, PPIF, ST3GAL1, NBPF14, TLE4, TBCD, NR1D2, MTHFD2, PBXIP1, HLA-DQA2, BOLA2-SMG1P6, TRAF3IP3, HIVEP3, P2RY8, APMAP, IL17A, WBP11, JAK3, CD226, SUPT3H, ZNF184, CEBPZ, APLP2, EGLN2, ARHGAP5, PCF11, ERAP2, PTGDR, GABARAPL1, SMAD7, H1-4, SORL1, ANTXR2, FCMR, RAC2, LSM6, TRIM69, NARF, STOM, KLRC1, NKRF, S100PBP, TBCC, TMX4, CD3D, PGGHG, BCLAF1, HLA-DRB5, YARS1, MAPK1IP1L, BEX2, DNPH1, TP53INP1, NOP10, HAVCR2, PDE4D, EFHD2, SP140, IQGAP2, PRKAR1A, GPR174, PNPLA2, NDRG1, EVI2A, EIF5B, NDFIP2, GYPC, DKK3, CAMK4, HNRNPDL, PTPN6, KIF13B, FAM3C, PABPC1, KLRC2, ERN1, CPNE7, HLA-DRB1, FBXO6, ANKRD35, MIMS1, SMCO4, HELLS, RGS18, SC5D, CCDC86, SPTAN1, SRSF3, LYAR, GSDMD, GALNT11, PDCL3, PRDX5, PSME1, BCL2, MANF, PER1, EPB41, BEX4, FASLG, CALM1, CTSB, SNRPB, CCDC59, UBE2L6, CD81, LRRC41, BASP1, HELB, THBS1, PAG1, ELP5, FTH1, HIF1A, PDCD4, NKAP, RBMX, TPST2, DHRS3, INPP5F, PLPP1, SLC2A3, MAST4, GIMAP7, PDCD1, PSME2, GZMK, SMDT1, FUT8, PLEKHB2, VAMP2, CYBC1, GBP4, CHRAC1, CCR4, ALG13, DUSP14, LITAF, SELENOH, CKLF, CPNE1, CHN1, PPARG, FAS, TSEN15, FOSL2, GNA15, ETF1, CSF2, TMIGD2, SEC62, JPT1, HSD17B7, TNFRSF1B, PLAAT3, NDUFB1, SRGAP3, LUC7L3, TRAM1, WDR74, CREM, FXYD7, RNF166, CD3G, DUSP6, PPP1R10, LPCAT1, GZMA, HOXB2, EIF4B, ENC1, KLRC4, COMMD8, RPP21, ATP2A2, HLA-DPA1, EVL, BANF1, GPCPD1, PRDM1, RNF125, SIRPG, SPART, GPR132, AIM2, CLDND1, VAMP5, CD74, MSC, IFNG, SLC44A2, RNF213, LMNB1, HOOK2, SEM1, CCR7, CD244, ARL3, MXI1, RASA3, TESC, IL18RAP, TERF1, C1orf35, NT5C3B, TCF7, NLRP6, MYL6B, FXYD2, ERI1, ITGAE, SNAI1, TIFA, SPRY1, LAYN, SLF1, CDKN2AIP, TNFRSF25, ZYX, NDEL1, PPP1CB, LIMD2, U2AF1, ATP1B1, MCUB, BCAT1, ODF2L, HSPA9, VPS37B, YPEL5, MAP4K2, NDUFB3, ATP6V0D1, PARP9, OAT, RAB5IF, CYRIA, HIVEP2, RILPL2, HLA-DQA1, C16orf54, TNFRSF9, PTBP1, MGAT4A, EHD1, GUK1, TPX2, PLAC8, MAEA, PIK3R1, PLSCR1, RBPJ, CAPG, NDUFS8, SUSD3, ATP1A1, TNFRSF18, CYTH4, HSPA4, HERPUD2, CDC14A, GIMAP6, CLNK, CRTAM, LCP2, GRK6, C12orf75, FLOT1, ETV7, TUBA1B, NCOR2, USPL1, IL10, CDKN1B, TFAM, EEF1G, ISG20L2, DDAH2, PTTG1, BCL11B, CHD1, XAF1, TXNIP, PGD, HLA-DMA, TNFSF13B, CMIP, GALNT2, FXYD5, FABP5, SH2D2A, EMD, CRTAP, TSPYL1, CDKN2C, DTHD1, CHKA, SRSF5, TSC22D1, KLRK1, NOP16, CFH, CSNK1D, TIGIT, ZMAT1, NICOL1, PDP1, EEF1B2, GPR35, PLEKHA2, ARPC1B, USP11, SATB1, NAA50, CTSW, MYBL1, CALCOCO2, CD52, CIRBP, GK, PIK3AP1, ABCG1, IMPDH2, PTGER2, SLC10A3, POR, DDX18, CLEC2D, IDH2, TOR1B, PLEK, DHCR7, CD38, GBP2, CTNNAL1, TAF7, GIMAP4, DAPK2, GBP5, PARK7, SLC38A1, PLIN2, TBC1D10C, LUC7L, CD2, NELL2, GBP1, NXF1, CLEC2B, PARP14, PASK, ENTPD1, SAFB2, EPHA4, KIF20B, ALOX5AP, PSMB10, SLA2, COA1, CCR6, MCOLN2, CLU, PPA1, TGFB1, NFKBIE, BATF, JAKMIP1, G3BP2, SSBP2, STMN1, GNG5, TNFSF10, ZNG1A, LDHA, PHF1, CEMIP2, CUTA, USP53, LTB, SARAF, TMEM140, AGPAT5, CARD16, LAG3, RBM38, NBL1, NR1H2, ANKRD28

Column: 41586_2021_3752_MOESM3_ESM.xlsx-1_4_MPR_vs_non-MPR_MANA_T_cells-Unnamed_5
Genes (654): CDK6, EEF2, FASLG, BCAT1, SUSD3, LAX1, CD38, GIMAP6, ARL3, CEMIP2, SOCS1, HIVEP3, NAA38, NELL2, MALT1, ATP2B1, TANK, ABCA2, SF3A1, PARP9, CDK17, SKA2, BTN3A2, ATP5MC3, SLFN12L, EIF4B, SRRT, GNA15, CD244, PLAAT4, CALM3, ETV1, P2RY8, ARPC5, TMEM109, ACOT7, ISCA1, ACTR3, PLIN2, CCSER2, EDARADD, TPST2, LRIG1, CD2, TUT4, H1-3, COPZ1, NLRP6, NASP, PRKACB, SH2D2A, MYO1F, COA1, CTNNAL1, DPP4, ZNF683, DAPK2, NOP53, CMTM7, TRMT10C, SMCO4, MARCKSL1, CD83, WDR83OS, P2RY10, SH3BP1, JADE2, GZMB, FBXO21, SAMD9L, S100A11, PPP1R16B, GBP2, NUDT11, GNL1, VAMP5, APMAP, GPR18, RUNX2, SIT1, KLRG1, GPR183, RBM38, BNIP3, TNFRSF9, GLIPR2, TRAF1, EML4, PITPNC1, PTGDR, TESC, PTGER4, CYTH3, AOAH, NBPF15, PPIF, LYAR, ANK3, NEDD8, MIDEAS, TGFB1, EVL, TSPAN14, SLC5A3, FBXO34, BACH2, PPP2R5C, CENPF, SELENOH, MZB1, SC5D, CMC1, PPP1CA, STOM, ARF4, CSK, PNPLA2, CYBC1, NR1H2, ARL4A, UBE2L6, U2AF1, RBX1, TBCB, TMEM39A, RAC2, RCE1, CAMK1D, PCIF1, PDXDC1, LAPTM4A, CD226, HSPA9, HNRNPUL1, KIR3DL1, BLOC1S1, MAP4K2, TENT5C, NME2, DNPH1, RPP21, VCAM1, HNRNPDL, GNLY, KLRC2, NCF4, RIC8A, SLC27A2, RBPJ, TBCD, PSMB10, TECR, PARD6A, GBP1, TSC22D3, FYB1, ADAM19, ENC1, PSMA5, USPL1, IFI27L2, GBP3, CTSB, PDE4A, INPP1, PECAM1, IFI35, SUPT3H, OXNAD1, ALG13, IL7R, TBC1D10C, CLSTN3, KIAA1671, NDUFS8, GADD45G, FAM13A, SEL1L3, PTGER2, CALM1, CYSTM1, ABCD2, IKZF3, CHMP5, MATK, GPCPD1, NKRF, MYL6B, GPR132, PPP1R18, CD9, MYL12A, SETD2, PAF1, CCR7, MORF4L1, HEXIM1, DYNLT3, HAPLN3, NUSAP1, CD8A, ENTPD1, CTSC, NUDT14, IDH2, TSEN15, WBP11, PKM, CD6, RNF166, TAF7, VAMP2, COMMD8, DKK3, RELA, CST7, BASP1, TOX2, LGALS3, CUTA, PDCD4, WDR47, EPB41, PLEKHF1, FTH1, ZNF331, CARD19, HLA-DPA1, HERPUD2, EMD, VPS37B, PRDM1, SASH3, GPR25, RNF213, HLA-DMB, CPNE7, PRKX, CD3D, G0S2, FKBP11, CD52, PSMB3, CAPG, ARHGAP9, C15orf61, KCTD20, PHF3, RGS9, GZMA, LDLRAP1, USP11, GPR15, LPXN, APOBEC3G, S100PBP, CYTH1, ELL2, LSM2, ITM2A, VDR, GBP4, TNFRSF1B, FCRL6, GPR171, ADGRE5, RGCC, DRAP1, SEM1, PLAAT3, FXYD5, BATF, SLC38A1, HLA-DPB1, TNFAIP8, DDAH2, LIMA1, LYST, SP140, ZNF831, PSD4, MOB3A, MXI1, AIM2, IPCEF1, NDUFB1, SRSF5, MAST4, PTTG1, THEMIS, CARD16, CKLF, TBXAS1, ITGA6, LCP2, TNFSF10, CLNK, PHYKPL, PLSCR1, LY9, WARS1, PPP1CB, DYNLL1, RNF138, PPID, AKIRIN1, JAKMIP1, PHTF1, PFN1, CLU, TOM1, NICOL1, TIAM1, ZC3H12D, MTFP1, LEPROTL1, PITHD1, TC2N, MIS18BP1, CHPT1, IL17A, GPR174, EIF2AK3, RAB3GAP1, FCMR, LAYN, PIP4P1, COMMD7, USP36, G3BP2, OAT, FAM177A1, PABPC4, BET1L, RGL4, ERAP2, TRAPPC1, HOXB2, EEF1G, STAT1, CDKN2C, PIK3R1, APOL3, CD28, TNFRSF25, SYTL2, HDGFL3, TNIP3, PARP14, CHN1, CCND3, UCP2, DHCR7, PRXL2C, ALOX5AP, CLDND1, LY6E, ANXA7, ITGB7, HOOK2, NCOR2, TNFSF13B, SRRM1, RHBDD2, NDUFB3, KLRC1, HLA-DRB1, IL10, FOXP1, BEST1, RNF125, PHF1, CCL3, CXCL13, GIMAP4, PPA1, CNOT6L, TXNIP, NDEL1, TNFRSF18, SLC16A3, HLA-DRA, GBP5, FKBP1A, RASGRP2, H2AC25, TSC22D1, MAZ, FUT8, HSD17B11, TNS3, FURIN, SMC4, SARAF, PPARG, IL21, YBX3, PRDX5, CDCA7, CHRAC1, A1BG, LGALS9, IFITM10, CTLA4, BST2, NR4A3, YWHAH, MAN1A1, FTSJ3, HIVEP2, ITGAE, PRELID1, CGAS, PSME2, RUNX1, TNFSF14, PELO, THUMPD1, PRRG4, INPP5F, ARHGEF3, BANF1, SLC2A3, CSF2, SLC71A1, S100A4, HS3ST3B1, BEX4, CTDP1, GALNT2, SLC39A8, SRRM2, MPST, TMIGD2, KCNN4, MKI67, GZMK, RNF187, PSMB9, BORCS6, IL18RAP, MITD1, PLPP1, NUCLEOLIN, NUP98, GPR34, ODC1, CHD1, PGGHG, SRGN, BCAS4, GFI1, RGS18, SGMS1, HLA-DQA1, ATP5PF, NBPF14, LSP1, IFNGR1, CALM2, PASK, CTSW, SIRPG, HLA-DQB1, PABPC1, IMPDH2, NME1, IQGAP2, IDS, HAVCR2, ERI1, HIF1A, NDUFB8, C12orf57, HMGB2, CISD3, CD70, IRF4, BCLAF1, FAM3C, NFKBIE, NANS, GK, LRPAP1, ATP5ME, ARID5A, ANKS1B, GLUL, PYCARD, ANKRD28, CSNK1D, UTS2, PSME1, EIF3J, C12orf75, GOLIM4, VOPP1, GALM, HLA-DRB5, POLR2A, IL26, AGPAT5, BEX2, RIGI, ANKRD35, HIBCH, BCL2, TIFA, HSD17B7, XAF1, TACC3, CREM, KLF3, PRDX3, WDR74, LRIF1, RASA3, SAFB2, LMCD1, TBC1D4, IFI16, MSC, TALDO1, TGFBR3, CD44, MCUB, ATP2A2, TMEM156, APOBEC3C, ANXA5, SRSF2, TRIM69, AUTS2, HNRNPA0, SLC1A4, AHNAK, H1-4, KCNK5, CD63, IGFBP3, ZNHIT1, BIK, SIRAL2, CD3G, DRC9, CALCOCO2, ATP2B4, RGS3, PBXIP1, PAXX, EZH2, POLR2G, RARA, SRGAP3, LAT, COTL1, ATP6V0C, SLC44A2, SCUBE1, TP53INP1, SORL1, MYO7A, MAPK1IP1L, GABARAPL1, USP53, ZYX, MBNL2, GATA3, TLK1, NDUFA3, EEF1B2, PARP8, HELB, EGLN2, ACSL3, MTHFD2, ATP1A1, LAMTOR2, TOGARAM2, NDFIP2, RNF19A, ZNRF1, SLC10A3, ZMIZ1, POLR2J3, ATP5MF, SLC25A4, ARPC1B, NT5C3B, RBBP8, KLRC4, MKRN1, YPEL5, PAG1, SOX4, NR1D2, LPIN1, TMX4, CLIC5, SYTL3, RNF168, ETV7, GEM, ACP5, NSMCE3, EXOSC6, H2AC6, CPD, GRK6, HDIP1, TMEM140, SBDS, NDFIP1, TNFSF9, YARS1, JAK3, SPTY2D1, LITAF, HSPA4, TYMS, RNF11, ATP10D, ORAI1, IFI6, SERINC1, PHPT1, ASB2, DUSP4, UBE2B, ELP5, TPX2, PIP4K2A, CIRBP, SMIM3, TSPO, EPSTI1, BCL11B, GRAP2, GGA2, IFNG, SH3BGRL3, FBXO6, ISG20L2, SYPL1, SYT11, AKNA, CD74, RIN3, SP110, MAF1, ABLIM1, ARL4C, HLA-DMA, FABP5

Column: 41586_2021_3752_MOESM8_ESM.xlsx-Supplementary_Table_5-Unnamed_1
Caption: used peripheral blood and tissue biospecimens obtained from the first-in-human clinical trial of neoadjuvant anti-PD-**1**  This file contains Supplementary Tables 1-10. See Supplementary Information PDF for descriptions
Genes (879): ARVCF, DCSTAMP, DCLK1, PDE6B, PRICKLE2, MMRN2, ODAD3, PTK7, TMEM132D, CUL4A, SLC17A1, ADAM18, NECTIN3, ADAMDEC1, GPM6A, IQCB1, LAMA4, SP100, PHOX2B, NLRP13, OCA2, WT1, ADCY2, ADGRL2, JAK1, EXOC5, GJD2, ALOX5AP, CYBB, GRAMD4, GRPR, DYDC2, PIK3C2A, SIDT1, LMBRD1, LAS1L, CD1C, HMGXB4, ANK2, PARPBP, PALB2, AP1M1, RYR2, SSH2, TUT7, AHNAK, C22orf39, DDI1, SPATA18, SPAG8, C6, ENPEP, MFAP5, IQSEC1, PINX1, BRDT, KSR2, ACADL, BTNL3, NPFFR2, PCDHGA9, TEAD4, NRROS, PKD1L3, PLEKHG4, CREBBP, CDC40, CSMD3, KCNMB2, ZHX2, PRXL2A, KLRG1, CYP1A2, RADIL, PPP2R3A, CHD8, JCHAIN, FGF23, UNC13A, ZNF219, ELFN1, ACOXL, FLNA, HTR1E, FAM135B, ARHGAP35, CEP170, DTNA, GANAB, CELSR1, QSOX2, GPR26, IL2RG, TAB3, DCC, VWA3B, TTLL3, ZEB2, SSPN, ARHGAP11A, SOAT1, TEX15, ZDHHC2, PWWP3B, TENM4, BPIFC, SUSD5, MBTPS2, PROK2, SLC8A2, KLHL15, ZNF222, MAGEB18, COL6A1, PLEK, CHD6, PAMR1, KLK9, EYS, LRRTM4, ZNF229, LIPT2, PRSS12, MAGEL2, EP400, RNF112, FRMPD1, OR52K1, ZNF692, GFAP, RETSAT, CDH20, CHODL, ZSCAN22, OR10V1, SUPV3L1, ZMAT4, TPM4, EBI3, VSTM2B, SAP130, MYRIP, GPR101, UPF2, UNC5D, DRC4, PDGFRB, SETBP1, ADK, CAPN13, ASXL3, ASB11, GPC4, FAM135A, POLI, RTL4, DGKB, DNAH7, LRRC36, SAMSN1, LRIT2, ANKFN1, PCDHB10, ZNFX1, ZNF175, GCNT7, NDUFA13, OR52L1, ANPEP, HK1, RAVER1, UMODL1, MBNL3, PREP, NUGGC, MRPL36, OR2A12, PRRT4, ATXN7, BLK, LOXHD1, DCAF8L2, VCAN, HERC1, PHOX2A, GLT8D2, OR4S2, UTP14A, LCT, BRAT1, GRHL2, MEP1A, GAL3ST1, KHDRBS2, FRS3, SEMA5A, LONRF2, HPSE2, TMEM198, ATG5, CDC27, MAN1B1, FCN1, ZNF80, ITGA6, FGD5, CWC22, OSBPL3, DEPDC5, SAMD3, ZBTB8B, ZNF473, DOP1A, MAGEB5, PRMT9, CASP5, LIPG, BLTP1, RIPOR3, MKI67, CRNKL1, COMMD3-BMI1, GAPVD1, MSS51, RNF10, PCDHAC1, OXCT1, CLUH, OVCH1, SLC5A2, TENM1, ITGAL, EARS2, CCT6B, HIVEP1, MELTF, SNTA1, FGA, IKZF1, ZWINT, NTF3, HECTD4, OR51A7, ARID1A, PRUNE2, PNPLA3, DMD, ACSM5, TYR, CHD5, C17orf67, NUDT22, DMGDH, GSAP, BRWD3, ADAM20, ATP9A, BCL2L12, MYH1, MUC2, RAPGEF2, NOD1, PLRG1, KIF26B, TDRD5, OR10Q1, KRTAP27-1, HNF1B, SLC25A23, WDR17, ZNF71, TTC21A, ZFHX4, LHX5, TTC28, BUB1, C16orf46, MRPL22, ADAMTS5, DIS3, MCM3AP, ARHGAP22, AGBL1, MYH7B, CYSLTR1, ATAD5, ADAMTS9, NFKBIL1, FAT4, TRPM1, SLC6A3, MAGEB6, PTCHD4, CFAP47, INF2, CXCR4, EPHB1, NEU2, KCNJ12, UNC13C, ZNF644, SHISA6, SALL3, DMBT1, NEK5, ADAMTS16, OPHN1, CFI, CBLB, TBX18, ATG9A, GRIN1, KIF21B, ADPRM, HID1, ATRX, SORT1, PER3, COPB2, STARD8, SLC16A12, KRT76, CENPE, NIN, CDH10, OPA1, TM7SF2, FDXR, ABRA, RIOK3, CCR6, MTRES1, PTPN1, GAK, STAT4, SASH1, ZNF497, CLEC2A, ACTR8, CSMD1, THEMIS, APOB, RIF1, OR6F1, SSTR3, SEMA3A, ELAVL2, NOBOX, NOC4L, OR13G1, CUX1, DOCK2, SPG11, ASPM, CALCOCO1, COL1A2, EDA2R, ATRN, WDFY4, CNTNAP2, ARHGAP31, UBR4, RXFP3, MYLK3, STAB2, SLC36A2, PCDHGB6, CNTNAP4, FLRT2, SPN, PCDH8, DGAT2, GPRC6A, IFIT3, HPS4, KLK13, DIP2C, ENPP5, SLC30A10, NR1I2, SHANK1, CCDC39, AKAP12, UBE3C, SNW1, SLC4A10, ADAM7, AKT2, CHFR, ZNF688, TAS2R16, NPR3, INKA1, PGM5, AFM, ZNF326, RASSF4, SAP30L, SLC13A4, SLC4A2, COL1A1, OPN4, NEO1, ENTPD6, PMP22, CELA1, ARHGAP4, ENPP1, SCML2, PLSCR2, SLC18A3, CARM1, MDN1, SMARCA4, TMEM244, OR1S1, ZMYM2, MATN4, SRF, RXFP2, SOX5, SLC38A4, ATPSCKMT, L3MBTL3, NCAM2, TFAM, TAF1L, ARMCX2, SACS, SLITRK4, BCHE, LARGE1, UBR2, GJB7, RYR3, GAS6, MYT1, COG4, NRXN3, OR13C8, PPP1R13L, WDR27, LRP1B, KCNH5, DGKZ, SI, GPR107, DENND2C, ZNF536, PCDH15, SDK2, TTN, SCFD1, PHACTR3, CLSTN1, BTBD7, ISLR2, FGD1, RBMXL2, CSMD2, CDH23, SCAMP5, DNAH10, NT5C2, USF3, POT1, MUC4, RAD54L2, NRG1, ELP1, GALNS, UCK1, SNCAIP, PDE3A, EGFLAM, FRAS1, EREG, ABCA2, CCNE1, MUC13, WWC3, POLR2A, SPATA17, CFAP221, PCDHGB2, SHPRH, MAGED2, SERPINB2, SLC18A2, KEL, ADGRB1, MANBA, SATB2, POLE, HMG20A, MPPED2, CALR3, PADI4, FSIP2, F13B, HSPG2, GPR161, CCDC185, EZH1, TGM4, PPFIA2, G3BP1, DDX54, SLC6A1, CACNA1C, CREB3L3, PASD1, ATP5MC2, NF1, KLHL29, CDKN2A, GAB2, KDM6A, ARX, SON, ZNF385A, E2F7, BCLAF3, DUSP9, NAA15, COL14A1, SETD3, PCDHGA1, CAMKK2, TRIML2, AXDND1, OR4K14, OR6T1, HAO1, PENK, SPTA1, XIRP2, OR4C15, OR6S1, CNTN6, PDCD4, C11orf16, KIF26A, SH2D3C, OR51S1, ST6GAL2, ANKLE2, RXRA, CEACAM21, XPNPEP1, OR5A1, SCN5A, KMT2C, GSTP1, LRRK2, DQX1, KCNB1, ATM, CARNS1, PCDHA5, PSMC5, SATL1, WDR81, TGM3, TBC1D30, COL6A3, HHIPL1, GRHL3, STOX1, DNAH8, DCDC1, STK11, SLITRK2, RBM10, RNASE13, GJB1, WIZ, TMEM74, HTR5A, FSTL5, ADAMTS20, NKAIN2, CDH9, SEZ6, TNFSF11, SPATA31H1, EMILIN1, GRK5, IGFBP2, DRD3, OTOGL, FGB, NEFL, FNIP1, EXD3, TMEM64, TNRC6C, CMKLR1, NR5A1, RIPPLY2, TMPRSS13, SYNE2, ACAN, ADGRL1, ASPH, GALNT11, ABCF2, SHANK2, MAPK8IP1, LRFN5, RELN, PNLIPRP1, CLVS2, TBC1D2B, SEC24B, CKAP2L, MUC19, ABCC12, PP2D1, FBN2, TMOD4, ZNF132, DPY19L4, YBX3, NEB, COL11A1, CPO, SLC26A4, OR4P4, SYTL5, CNTN5, NAMPT, MYOM2, BMP2K, NRG3, TMEM160, CTSV, IER2, DHRS2, RNF40, NEDD1, SIGLEC8, TBX3, CXorf66, ADGRG1, FAXC, VPS13D, GPR171, RAB32, ZHX3, TP53, DMXL1, PGM2L1, CARF, CLIP1, MYCN, LRRC7, DMRTB1, BCORL1, LRCH1, CCN4, LRRTM1, ITGB3, ENPP2, ODAD2, GRM5, PDE8B, CYP4F2, VWA5A, ARMC8, TENT5D, C2CD3, MED14, GCGR, ZNF451, EPB41L3, GJB2, UTRN, CDKN3, CARD14, CDHR5, DIAPH2, ZNF804A, TDRD9, HLA-DPB1, PLCH1, SCGB1A1, ATP2B3, SLC25A29, GATC, PRDM13, BHLHE40, MARF1, TERT, YEATS4, GIGYF2, ZMYM4, ESRRG, FBXO43, LINS1, WDR70, NRK, PDZRN4, KRAS, OR8H1, SMC1A, NOS1, LRRC74A, NCKAP1L, ABCA13, DACH2, PDE4B, DSCAM, LRP2, HIC1, DPAGT1, BTN1A1, USH2A, ADAMTSL3, MID1, CARMIL1, RASGRP4, HOXD8, DDC, GTF2IRD1, XKR3, MMP16, SCN8A, NCKAP5, ATXN1, NBEAL1, ARPP21, SKP2, ZNF831, NLRC3, CADPS, CCDC62, ZNF423, TNFRSF8, PDE4DIP, TET1, NELFCD, PDZRN3, CCDC149, PIEZO2, HDAC6, NOTCH1, BARD1, DNAH14, OR4X2, NLRP2, AKR1E2, NAV3, GALNT7, PAX6, TJP1, SYNE1, SNX1, MUC16, SVOP, NPEPL1, DLX4, CNTFR, BSN, CCM2, PAK5, SYNPO2L, CTNNA2, IFTAP, SLC10A4, SLC30A8, NEDD4, SRGN, RAB24, TACC2, MFSD8, MMRN1, FAM13A, KLK1, AFF3, DYRK1A, RMP64, LOXL1, PJA1, ZFP64, KLRC1, ITSN1, PLXNB1, ITGAM, LRRK1, BRD10, ABLIM2, DNAJC13, SLC38A1, SLC25A26, MLLT10, EIF4E1B, TULP4, KLHL21, SUCO, CCNL1, MAGEB2, CHD7, ADAMTS1, ZBP1, IPO4, RB1, UTF1, FAM8A1, COL28A1, FMN2, TCIRG1, RP1L1, NCBP3, MAPKAPK2, TDRD6, SPATS1, STRA6, ZNF615, KCNAB1, MEGF11, SCN4A, RASIP1, OR6Y1, ZNF569, FOXP2, PIK3CG, OVOL3, ISY1-RAB43, AR, ADGRG7, ARFGEF3, SLC15A4, TRIQK, LRRC30, GRID2IP, PTGER3, DRC10, SCN11A, PPFIBP2, VWDE, DHX29, TEX12, DYNC2H1, PDIA5, APEH, KRT77, NMT2, NDUFA9, SLC25A28, SLC34A1, CCDC85A, NLGN1, TRIM54, TEX47, YTHDF3, SULT1C3, PRAG1, SEMA3E, ALPK2, OR8D2, OR5W2, HBP1, CRB1, TNC, LIPI, OR4D10, HEG1, OR8I2, OR52A1, PLCE1, CA10, TPH2, GEM, STK24, CPPED1, WNT10A, RAD21L1, GUCY1B1

Column: 41586_2021_3752_MOESM8_ESM.xlsx-Supplementary_Table_6-Unnamed_2
Genes (168): VWA5A, COL11A1, HMGXB4, HBP1, FOXP2, TMPRSS13, JCHAIN, PDIA5, CUL4A, RETSAT, CENPE, CMKLR1, KLHL29, RAD54L2, UTRN, HLA-DPB1, HMG20A, MYOM2, COL6A1, CREBBP, ZNFX1, FSIP2, SCN8A, DHX29, SIGLEC8, EZH1, TMEM64, ZNF692, KLHL21, MKI67, GJB2, FRAS1, PIEZO2, OSBPL3, LMBRD1, ZNF644, OR4P4, NIN, PREP, GAK, TMEM74, APEH, ZNF688, KLHL15, SORT1, ACTR8, ARMC8, GUCY1B1, ITGAL, NEO1, SATL1, KRAS, SPATA31H1, ARFGEF3, MUC16, PMP22, HK1, MLLT10, FAM135A, BTBD7, ATRX, RNF112, NEB, CARF, COPB2, CARD14, GALNS, ANKLE2, SPG11, CCR6, UBR4, NPR3, RBM10, AP1M1, TULP4, NAA15, RYR2, E2F7, QSOX2, CDH23, IER2, MED14, CALCOCO1, CDC40, IPO4, SNX1, COL14A1, DRC10, LARGE1, NFKBIL1, TP53, ADGRL2, MBTPS2, DLX4, NAMPT, CDKN2A, ARMCX2, ZSCAN22, MMRN2, KIF21B, TEAD4, SEMA3A, PGM2L1, SCML2, TACC2, ARVCF, ATRN, FLNA, IQCB1, ZEB2, SHPRH, MELTF, VCAN, ATG5, EXOC5, ATP5MC2, MARF1, POLE, CUX1, ARHGAP4, TCIRG1, RASSF4, OPA1, CCNL1, FRS3, DGKZ, ITGA6, SCFD1, SLC25A26, RMP64, NECTIN3, ATXN1, SKP2, MUC4, PSMC5, ZNF615, TNC, SRGN, PLEK, CHD6, TTN, SON, KIF26A, CLSTN1, ZFP64, SACS, DQX1, ZHX2, COL6A3, LINS1, C22orf39, CARM1, SPN, DUSP9, PRAG1, HSPG2, PIK3C2A, ADAM18, CPPED1, GALNT7, ATPSCKMT, TBC1D2B, GAB2, ZNF219, CYBB, NTF3, SLC4A2, DMGDH

Column: 41586_2021_3752_MOESM8_ESM.xlsx-Supplementary_Table_8-Unnamed_4
Genes (41): MYOM2, ATPSCKMT, ZHX2, POLE, TP53, ARVCF, TMPRSS13, DQX1, CUL4A, CMKLR1, ZSCAN22, ZNF219, ZNFX1, CARD14, FRAS1, SHPRH, CDKN2A, DRC10, TEAD4, TACC2, CCNL1, LMBRD1, ZNF615, COL14A1, SNX1, FAM135A, GJB2, MLLT10, COPB2, FLNA, SPATA31H1, BTBD7, ZNF692, COL6A3, PRAG1, SCML2, CARM1, COL11A1, SKP2, CCR6, CENPE
